Paper: PMC11476793
Gene lists read by software from the paper's tables and supplementary files (Rummagene). Names were converted to human gene symbols, whatever the organism studied; row order is not kept.

Column: ijms-25-10263.nxml-Table_2-Antigen
Genes (8): CCR7 CD27 CD28 FAS IL2RB IL7R KLRG1 SELL
